Source: Rummagene, which extracts columns of genes from supplementary tables. Genes are given as human symbols even where the study used another organism, and not in the table's order.

Genes (33): STAT5B PBX1 IRF4 BCL6 IKZF3 EBF1 PAX5 TCF4 NFKB1 FOXP1 ERN1 NFAT5 PRDM1 IKZF1 GFI1B BLNK RUNX1 IRF8 NFKB2 HOXC4 EGR1 POU2AF1 POU2F2 ZBTB1 BACH2 STAT5A SOX4 FNIP1 EGR2 LEF1 MYB MYC FOXO1
Column: srep15215-s2.xls-Total_processes_of_B_T_lineage-B-TF
Caption: Supplementary Dataset 1

Genes (24): GATA3 LEF1 MYB SATB1 HIVEP2 TOX NFKB1 ID3 ZBTB7B RUNX3 PATZ1 STAT5A IKZF1 ID2 BCL11B FOXP3 TBX21 RUNX1 REL FOXN1 IRF4 TCF7 NANOG IRF1
Column: srep15215-s2.xls-Total_processes_of_B_T_lineage-Unnamed_2
Caption: Supplementary Dataset 1

Genes (963): MARCHF3 TPR ADAR TOX BHLHE40 WEE1 RAD17 ULBP2 CKS1B ATIC BCL2L1 KLHL6 SWAP70 IDH2 BORCS8-MEF2B CDK4 NEK2 SLA BCL2A1 CHST15 CCN2 ALOX5 SERPINA9 SCARA3 MGST2 MSH6 H2AC6 NR1H2 CHD1 DDR2 RPL5 CDC7 CDC25B ATP5F1B TAF15 SH3BP5 BMPR1A NUP210 CEP68 CTSL BLM CEBPB USPL1 DDB2 ROR1 KIF2A STX16 EVI2A B2M CHEK2 ASAP2 APEX1 KNL1 TMEM260 RBL1 KMT2A HK1 LYPLAL1 TTK CBLB NASP PPP2R5C CYTH4 BMI1 MAP2K6 NEIL3 CDKN2D CXCR4 DLG1 SIGLEC14 RAB2A JMJD7-PLA2G4B SOX4 CD52 WAS KLF10 TOM1L1 MACROD2 PLCG2 RAG1 CHEK1 TASOR2 ILK DDX5 PCED1B LSM8 NOTCH1 POLE2 HIRA IRAG2 IL10RA IRF4 ERG CYP2B6 SKA3 CD27 GTF2E2 IKBKE SLC46A3 SLC25A5 GPBP1 ZCCHC7 REL MOAP1 MLH1 NOP2 TSC22D3 CYTIP RAC1 INSR RPL21 CLEC2B CYBB ADA POLD2 RWDD2B PPP1CC DIDO1 FOS TRAF3IP3 TCL1A SSH2 DOK1 HDAC9 DAP3 ZNF107 HPRT1 DNASE1L3 FKBP5 HIPK2 SIK1 GNG10 DIPK2A MAPRE2 TFRC BARD1 EGFR JCHAIN CARD11 PTPRK DCAF8 MTHFD2 DGKA RGS16 IRF9 PDHA2 FAIM MAD2L1 ARPC4 AKAP12 LRPPRC PCBP2 NAA50 POU2AF1 CEP120 MRPL28 SORL1 APBB2 AMFR HLA-DQA1 MKI67 MYO18A PAM CACNA1A DCP1A GCC2 SOD1 FGFR1OP2 ABLIM1 PRPF40A CENPK LPIN1 DENND5B CNOT9 GTF2H1 MARCHF1 BACH2 P2RX5 GAS2L3 NUFIP2 LNPK SETD7 SERF1A IL11RA JUP IGF2R ILF3 NOM1 GABBR1 TRIM13 NSD2 TUT4 CD83 HLA-DQB1 ABCA5 NFKB1 ZFP36L2 RIPOR2 PTPRO TYROBP PUS7L TRRAP TLR7 MARCKS SKAP1 POLR1C NFATC4 ZNF292 FCGR2B BIRC5 SLC9B2 ETV4 DTX1 PDK3 WRN DUSP7 DUSP2 SPTY2D1 EEIG1 BCAR3 VCAM1 DDR1 HMMR EGR1 SUB1 BLMH ANK1 BLK FAS CTSS SLC1A1 MME FCRL1 HLA-DMB AICDA GYG2 ESCO2 PDCD6IP PRKAR1B VAV3 RESF1 IDS IL15 CDH2 EXO1 RFC4 DPYD YWHAE PHB2 NEDD4 EI24 MAPK14 TSPAN13 DNAJB9 MX1 RPL37 PIK3CG SLC2A3 INTS8 PRKCQ ST6GAL1 LINS1 GLS TLR10 DUT FANCC HDAC1 GPR160 FCRL5 SLK CDK2AP1 CASP8 SOCS1 TNFSF4 PDE4B FNBP1 WSB1 ARHGAP11A CR2 SLC2A5 PRKAR2A HMGA1 PRIM1 UROS SGO2 MAP3K8 CCNA2 BIK NCAPH PELI1 PCDH1 OPA1 LILRB1 POLA2 SPI1 MS4A1 DTNB S1PR1 SETDB2 CCNG2 ELOVL2 CYCS PPM1F ARR3 FBXO41 REEP5 IRF8 SHMT1 NCOA3 TUBG1 LIG1 SP140 COG5 KIF14 LY86 NR4A3 SLC35E1 TPI1 CSF2RB LSM14B FHIT ELK1 ARHGEF6 CDH1 TP53I11 TRAM1 DNMT1 CD9 FANCG H1-2 WT1 TRAF2 RHOH PARVG C4orf46 CCN1 TGFB2 BANK1 CASP3 RRAGD CTLA4 NET1 LCK CDK6 CD47 BUB3 MYC IFNGR2 MAP4K2 CD37 ST14 FLT3 CD59 FAM3C BCLAF1 MTF2 MCM5 SLFN11 GEM JUNB CCNB2 KIF23 STK17A PNOC CDC20 RAB3GAP2 GLCCI1 SARAF MAPK1 SH2B1 NCOA2 ZFP36 SLC20A1 MCFD2 RPA3 PPP1R26 CTDSPL RCN2 SERPINB1 ANKRD28 GSTA4 RUFY3 RGS13 MCL1 PLK1 FANCA HOPX INPP5D BRCA1 BNIP2 PDLIM1 PNRC2 GSTP1 FCRL4 CCNB1 PFN2 HMGB2 SH3KBP1 TK1 SEC22C ANXA6 KIF11 HP1BP3 CAMK4 PPP2R3B CHAF1A HVCN1 CD69 PDCD10 GPX3 PRKCA IL24 CYP4F2 HIVEP2 HPS4 DCXR PIM2 DCLRE1A TOP2A GART LAMP5 MS4A7 IARS1 FCF1 RGS2 DMXL1 ZNF654 MCM2 LMO2 FBXO25 TM7SF3 NCOR2 ASPM NOP56 RPS18 MED23 RAC2 PRKCD GNAI3 PDIA3 UHRF1 ARHGEF18 SUN1 ADAM15 MBNL1 IDUA CENPI ETS2 NR3C1 EZH2 SAT1 STK39 GLRX CCL4 ANAPC2 SS18L2 PTPRJ NEK6 PLK4 WNT10A HDGF PCM1 SNRNP48 SPARC MAP3K5 ATP11A HCLS1 PFKFB3 PPP1R18 RAB30 BET1L PIAS2 CYP3A4 INSM1 MCM7 RALGAPB DTX4 SP110 PRKAB1 CDKN2C PROM1 VPS35 MEN1 GBA3 BCAS4 CXCL12 CEBPD TAP2 CD2BP2 TNFAIP8 PPP3R1 CLIP1 BIRC3 LHFPL6 BTG2 PRKAR2B PPP2CA IER5 CAMK2D RPE LCP2 TMEM154 RPS12 SCARB1 NECAB3 CD40 RAB8B VCL MYBL2 STAT5A AIM2 TMEM156 POLQ ZNF24 IL4R FADD BIN2 GSPT1 TCL1B NCAPG2 ELOA TRIB2 MOB3B GSTO1 OSBPL3 DUSP1 AURKB ATOSA RNGTT ADCY7 ATP5F1D CDK5R2 RHOA RFC1 EFNA1 GLUL RMI1 GOLGA8A TRIM26 CCNL1 SYK BLNK USP1 TFCP2 ADAM28 POU4F1 RAP1A CASP8AP2 ZNF141 CX3CR1 ZYG11B MMP14 PTPN7 FAM120A PBK CD1D CLCN4 MED14 ARL4C TMC6 SET DHFR CCND2 AP1G1 CRLS1 TRAF5 VRK1 GNB5 TLR1 USP34 PNRC1 F13A1 PEA15 MYB JMJD1C FCRLA MAPK10 SQLE PATL1 PSME3IP1 TUBA1A CDC42 USP9X PCSK7 RGS1 TACC1 LIPA SIAH2 FMNL3 WASF3 ZNF83 NRP1 ELN ARHGAP1 PTPN18 ITGA5 CRCP MOB3A MCM4 TP53INP1 MAP3K4 PTPN6 TLE5 PITPNM1 CTPS1 LAMA5 WNT5A RALGDS GCSAM EFNB2 UBE2C HNRNPH1 MBD4 SP100 BIRC2 IL7R EEF1A1 ZMYM2 MAP2K4 TNFRSF17 JUN CD19 PFN1 GLA IFI16 FOXM1 DUSP5 PAK2 RICTOR KDSR RCSD1 HOXA9 RGS14 RUBCN ZKSCAN7 SLC35B3 NREP EXOC5 SOCS2 SAMSN1 IQGAP2 EIF2B1 IRS1 SEPTIN7 SMAP2 PSIP1 SRP72 HLA-DRB1 TOP2B TMC8 RCOR1 SFN MSH2 HCFC1 GTF3A TMEM223 RNF43 DNTT APOL3 ZYX SUSD3 PTPRC MAP4K1 AIFM1 CEACAM1 SLC39A14 MAP4K3 FGF12 SGK1 DTL A4GALT SMC5 ENTPD1 CDK1 PPP1R2 ENO1 GNG11 TNF TIAL1 IL10RB CCDC14 KLHL5 GPR183 HADH RIPK1 MELK CYB5B PTMA ARHGAP11B IQSEC1 MYBL1 TBCC RPS3A GPX4 HLA-DRA BTG1 UBE2H HNRNPM PCNA GRAP COX17 RB1 LCP1 BMP7 CENPF GPALPP1 SSBP1 IL2RB BRD4 TCF3 SCRN1 BUB1 RAB35 CYP3A7 CCNF RNPEP GOT1 PSMB4 TMSB4X ALPK1 FLT1 LARP4 PTK2B RAN YOD1 LPAR6 CENPN MFHAS1 IL21R CPNE1 RUBCNL TCERG1 CD58 PTK2 DENND2D UNG SMARCB1 PTGS1 DECR2 TCF19 CENPE DCTD CD1C SMC2 GSN RRM1 CCNE1 ARHGEF3 H1-10 RPS6 SPAG9 PTPN2 OAS3 OGG1 VIM SLC35A2 TNRC6B TCF12 SMAD7 KLHL14 ST8SIA4 PLEK TNK2 PDS5A MADD STX5 CD1A CSNK2A1 TACC3 PAX3 ITGB2 BTK CYB561A3 ZBTB38 TUFM CSTF3 MPEG1 U2AF2 RFC3 ADAM8 TRA2A KCNH2 CD79A LHFPL2 CHD1L CLINT1 VNN2 HDAC3 H2AX CEP152 PLCXD1 RRM2 PAG1 MYO1E DHRS9 DAPP1 CDC6 RNASET2 HSPD1 CSNK1D CDK2 NT5E CENPA FERMT2 GPCPD1 HLA-DPA1 HMGN2 DMD AKAP10 RPA1 HMGB1 TIMMDC1 LIG4 PGGHG DLD AIF1 LRRC37A2 MEF2C PAICS RAP1GAP2 BCL6 PLCB4 SYVN1 SNAP25 ARRB2 P2RY10 CD99 MYD88 MAP2K5 PWWP2A BTNL9 USF2 STARD4 RGS10 HELLS CKLF AURKA POLR2B ALDH18A1 LMNB1 FKBP4 SLC12A7 BTF3 FLI1 PRNP ACO2 GBP1 AKAP8 CD74 C3orf62 NUCKS1 CBX5 CD53 NARF DUSP6 OXA1L NSMAF PARP9 EGR3 ITGA6 CENPW SLC25A38 OAT C12orf57 TTN ITGA2 TUBB GNAQ CCNT1 HCK STK38L COX14 PTP4A2 CD180 HSPA1A DAPK3 ZNF197 BBIP1 DARS2 CLK3 OTUB1 SDC3 FOSB HSP90AB1 TXNIP IRF2 CD34 HBB AMPD3 TMED8 TXNRD1 SPINT2 SLC7A6 BCL11A DEPDC1 CD55 NCOA1 IARS2 PDIA4 LEF1 TKT RAG2 LYN HHEX NIBAN3 ISG20 SEPTIN11 CLGN CDKN1B HJURP SPIB GPR18 DPYSL2 FEN1 FN1 DEK STRBP PLA2G6 GCFC2 CFAP20 PRKCH CCDC146 UBE2V1 PTGER4 SNRK TIMELESS CD22 CYRIA DNAJC10 ELF4 TFDP2 KATNAL1 CR1 DTYMK FCRL2 ITPR3 METTL14 ELK3 KPNA3 LRP8 PIK3R1 GFI1 MDFIC CTNNB1 PLK2 PRKCB UBE2D1 XBP1 STK17B SATB1 ZDHHC21 SNX5 CIITA CD86 RARA FAR1 PECAM1 ID3 VDR RPL13 FYN TFDP1 UBAP2L
Column: srep15215-s2.xls-Total_processes_of_B_T_lineage-Unnamed_10
Caption: Supplementary Dataset 1

Genes (601): CD96 ZCCHC14 ZFAND1 OPN3 SLC2A3 GPR171 COTL1 GZMA CKLF CHD7 PEBP1 MCL1 GPR183 TOB1 GNPTAB CTBS FANCL SH3BGRL NEIL3 NFE2 CRTC3 TROAP FKBP11 RHOF MAFF MCM4 PKIA SMPD3 PSPH RAB2A ZFP36L1 EIF3A IMPA2 ANXA1 BAG3 CEP68 HAUS2 GZMK TPX2 PIP4K2A IRF7 GIMAP6 SORL1 STK17B CD55 KLF10 BAHCC1 RBBP4 BTN3A2 USP34 VPREB1 DIP2A QPCT YWHAE CD1A CSGALNACT1 TNFAIP8 TMEM204 SPINK2 PPP3CA UBQLN4 IMPDH2 ZNF721 RSAD2 ERAP2 C1QBP ZNF160 YME1L1 RAB33A PRKAR1A CDK1 DENND2D CD1C WSB2 VAV3 TOMM20 H2AX PTK2 IL2RB RBMS1 ADI1 ATP9A KIF20A MAN1C1 ENO1 IL32 BTG2 CD8B CDH1 LITAF CD247 GIMAP5 SKAP1 CAT SSBP1 PDE3B OSTM1 CDR2 DUSP1 FSCN1 ADGRE2 CTSW FOS SEC63 ATF1 SYNJ2 ALDH2 PODNL1 MED14 IL21R SERINC5 SSR1 GTF3A SOCS2 CAPG GPR65 MSH6 TMX4 CCR7 SH3TC1 MYO5C RRAS2 LGALS1 SNRPD1 PAPOLA ABCB1 LIPA HJURP RAP1A MKI67 CRTAM ATM RIPOR2 SUCLG2 MALT1 EPHX2 GPRASP1 ITK NUSAP1 FLT3LG SLCO4C1 CDCA8 SLC39A8 SLC29A1 GUCY1A1 RAG1 PLAGL1 KDM2A ADCY7 CDK5R1 TNFSF4 UBE2C CHI3L2 CREG1 HPGD SMARCC1 AURKB ACADM JUNB ROBO1 SMS PIK3CD AHCY B4GALT6 TNFSF11 PDLIM1 RALGAPA1 CD8A ANXA4 EGR3 DNMT3B S100A6 PFKFB3 CSTB NFATC1 MAP7 HIF1A CD6 RAP2C BCL2 NT5E RNF144A MYC LAP3 SPTBN1 STK17A SLAMF1 XYLT1 ADAM23 GPR18 IL27RA MEST RPS6KA2 RNF11 S1PR1 IFI44 APEX1 TM2D3 ASF1B KIF2C CLEC11A PTPRC H2AC6 TTK DNTT KIFC1 DR1 CD1D PRMT2 LTBP3 PKMYT1 LYZ SMURF2 UNG KLRB1 SPARC TRAT1 NPC2 RAB27A GLUL CHMP2B RCBTB2 CLEC2D GNS CD28 TSR1 SERINC1 GTSE1 ENTPD4 KLRC3 LSM7 PIEZO1 HPGDS PRF1 TPM4 HERC1 FGFR1 TMEM106B ESPL1 SCML1 CBLB KLRK1 LAT2 SWAP70 HLA-DRA PRNP DBT SELL CDK4 PLCL2 BTN3A3 CD34 CDCA3 MAD1L1 MIF CCNG1 BCL6 DDIT4 IQGAP2 MED21 SIRPG CAST DDX60 HHEX RPL22 TSPAN13 CDC20 TXK SLC1A4 ABAT KLHL24 CCND2 GNAQ HSP90AB1 TLK1 DSPP PA2G4 KIF18B NAP1L1 ACTN1 AUTS2 CCNA2 GNA15 AOAH RNASET2 LPAR6 FOXM1 TRAF3 AKR1C3 GSTP1 FXYD2 CCR9 CD4 PAICS NCOR2 PRDX4 DZIP3 CD74 ZMIZ1 MSN NLGN4X RAB29 ASPM IFIH1 RAD54L SAMSN1 DARS1 BIRC5 KLF2 SERPINE2 BTN3A1 BIRC3 PRL FBXW12 TMEM131 RUNX3 ELK3 PTGER4 PRPS2 DERA POLE3 IPO7 IFI44L SMARCA2 BICRAL WASHC4 INTS13 HLA-E SLA PROM1 SRP72 ATP6AP2 CAPZA2 DACH1 CCL5 IPO5 CDK17 LYST CBFA2T3 TAOK1 BACH2 NRBF2 LYN YTHDF3 ELMO1 GUCY1B1 SPOCK2 XCL1 PRSS2 MRPL15 PDCD4 RPS11 CHRNA3 PGF PPP2R5C PTPRD ZWINT PRDX2 ACTR6 SPG21 EVI2A CYTIP RAG2 HSPD1 SEC23A SLC25A16 HMGB2 NDFIP1 TSC22D2 COL6A3 SYNJ1 DCPH1 NBN LST1 CANX TYMS SP110 LAPTM4B CD1E SCN3A OAS1 RYBP DOCK10 SEH1L STAP1 JMJD1C ASAH1 PRR11 ZFAND6 PCSK5 TNFRSF1B RETREG1 TANK EMP3 LRRN3 IGFBP7 CD9 NMT2 MME ATP8B1 PMAIP1 ELOVL4 IGLL1 STAT1 FDFT1 FABP5 HSPA9 BUB1B IFIT1 TKT TNFRSF25 LY75 TASP1 CYLD KRAS PTPRK PDE4C PRKD3 SLC18A2 MYB ADARB1 JCHAIN JUP PLCL1 ANKRD55 TRD PPP1R2 CRLF3 FUT8 ID3 SERPINB1 MAP4K4 LTA4H IFITM1 LDLRAP1 TIAM1 PTCH1 DYRK2 ALAS1 PON1 RBM38 COMT OSBPL8 GALNT10 PASK EIF2AK2 ERG TCEAL4 IL16 CLNS1A NINL ACAP2 SHQ1 ETS2 TARP FBXL5 NR4A1 MDFIC RDH14 DYNLT3 PDE4D ISG15 CALM1 TMEM97 CCDC91 NCAPG PTTG1 GTF2H3 ID2 MBP ADGRG1 RIOK3 SERPINB6 ADGRE1 SS18 CSDE1 PLAC8 CTBP2 MPO LBH TFRC BNIP3L ALMS1 YBX3 LY96 APP GBP2 IFITM2 NCOA2 CD1B TGFBR2 SMAD7 FOXN3 REEP5 CD7 FYN RAB21 CREBL2 ATP8A1 SLC35E1 NCF4 TOP2A GCH1 ATMIN ABLIM1 DNAJB14 PLEKHA5 FAM3C VOPP1 DPYD KCTD12 DENND5A HINT1 SIT1 SCD5 SUN1 DLGAP5 RAP1GAP2 RSL1D1 SERPINB9 AMIGO2 NELL2 HTR2B FANCI RGCC ALPK1 LIPT1 CTSL SH3YL1 G3BP2 LYPLA1 PLEKHF2 HSPA13 CD46 KIF15 REST NDNF ZNF217 PTCRA GPX1 RBM8A PCLAF HLA-DPA1 IRF8 GIMAP4 NOTCH3 CLIC3 CTSB SPN CCNB2 PLXDC1 MZB1 TCEAL9 RRM2 MELK CYTH1 GSPT2 ZC3H7B TNFSF10 ZNF611 ETV5 WIPF1 PECAM1 FTL MACROH2A1 CD27 HSPA1A CD44 HLA-F AKAP11 SLC39A6 PIK3IP1 MZT2B AZIN1 RTN4 TMEM243 SCD SUMO3 TPST2 LEPROTL1 SH3BP5 FOXO1 AQP3 ZCCHC10 MREG AEBP1 APOBEC3G ARL6IP5 RNF130 TSPYL1 SP100 VAMP8 IL6ST FXYD5 RPL35A SATB1 YES1 GBP1 FCGRT PRC1 MYO1C
Column: srep15215-s2.xls-Total_processes_of_B_T_lineage-Unnamed_11
Caption: Supplementary Dataset 1

Genes (21): NFKB2 PRDM1 PBX1 FOXO1 SPIB FOXP1 BCL6 MYB IKZF1 TCF3 ZBTB1 MYC NFKB1 BACH2 LEF1 EBF1 TCF4 PAX5 IKZF3 SOX4 RUNX1
Column: srep15215-s2.xls-Each_process_of_B_lineage-pro-_preB_TF_B1-TF
Caption: Supplementary Dataset 1

Genes (11): GFI1B IKZF1 RUNX1 TCF3 IRF4 FOXO1 PBX1 PRDM1 IRF8 IKZF3 PAX5
Column: srep15215-s2.xls-Each_process_of_B_lineage-pre-_immature_B_TF_B2-TF
Caption: Supplementary Dataset 1

Genes (10): IRF4 EGR1 PAX5 NFKB1 EGR2 PBX1 HOXC4 PRDM1 IKZF1 POU2F2
Column: srep15215-s2.xls-Each_process_of_B_lineage-immature-_B_TF_B3-TF
Caption: Supplementary Dataset 1

Genes (223): MS4A7 GLCCI1 RAP1GAP2 CDH2 SGK1 ZFP36L2 FCRL1 IFNGR2 PTPN2 DECR2 CDC25B PLA2G6 ZFP36 WNT10A CACNA1A BIN2 IRAG2 TNK2 CDK6 MYO18A NFATC4 LHFPL6 TOM1L1 MYC IARS2 LY86 CTSL TRIB2 CEBPD FLT3 DCXR HDAC9 PTPN6 ADA TTN NRP1 RIPK1 HPS4 ETS2 GLRX PTPRC EFNA1 NR3C1 GNG11 BTK CCND2 SYK IGF2R PRNP ARRB2 MGST2 STAT5A BIRC3 RRAGD CD86 MOB3B PAM MAP4K3 PAX3 JUP GPR18 KLF10 CIITA CCN2 DNASE1L3 VNN2 PECAM1 NARF RNF43 F13A1 CCNG2 ZMYM2 IRF4 PIM2 YOD1 ZNF83 HCK PARP9 SLC1A1 SLC2A5 PAICS ARR3 DMD OAS3 HSPA1A CEP68 HOXA9 FN1 PROM1 SOD1 CAMK2D EVI2A IL15 BCL11A DUSP7 ZKSCAN7 GSN APBB2 NEDD4 ARHGEF3 NT5E IL4R FCRL2 TOP2B LMO2 CLK3 JUNB FBXO25 TNFAIP8 ITGA6 KLHL14 SERPINB1 CTDSPL P2RX5 SIAH2 EGFR CLCN4 NIBAN3 RUBCNL FYN ROR1 SH3BP5 GFI1 DDR1 ELK3 MDFIC NEK2 P2RY10 AKAP12 LCP2 JCHAIN PDE4B SPARC LPAR6 FLT1 DUSP5 MARCKS DCTD RGS2 XBP1 IDUA CRLS1 IRS1 CDKN2D TNFRSF17 MCFD2 IRF2 PAG1 LAMA5 SOCS2 ERG PPM1F CDKN1B BIK LYN CYBB NUCKS1 NOTCH1 VDR MTF2 SMAD7 TCL1A MARCHF3 PGGHG LAMP5 SYVN1 BLNK CD19 LILRB1 RGS16 H1-10 DNTT RHOH ITGA5 DTX4 IRF8 SLC12A7 MPEG1 TNFSF4 RIPOR2 ZNF654 APOL3 PRKCH ST6GAL1 IL10RB SORL1 FHIT BET1L PLK2 HIVEP2 SSBP1 CKLF RNASET2 DTX1 SPIB AIF1 WT1 HHEX BMI1 IRF9 IFI16 FCRLA CD99 CLGN GNAQ IQGAP2 BACH2 CD34 EFNB2 S1PR1 LYPLAL1 CD53 FCRL5 CHD1 TM7SF3 GBP1 KDSR RNGTT ABLIM1 BTG1 BCLAF1 RPL5 GNG10
Column: srep15215-s2.xls-Each_process_of_B_lineage-pro-_preB_Gene_B1-Gene
Caption: Supplementary Dataset 1

Genes (304): DDB2 SKA3 CENPI CCL4 CX3CR1 GEM TSC22D3 BIN2 AURKA EXO1 CENPE FCRL5 RPA3 CD83 IL4R HMMR PTGS1 DUSP1 DNAJC10 FEN1 IL24 TOP2B CR2 PTPRJ CD74 BIK WEE1 CHST15 NR1H2 CDC20 GCSAM CYTH4 SCARA3 YWHAE GCFC2 NARF NCAPH IQSEC1 MAD2L1 GAS2L3 ADAM8 SOX4 RMI1 ZYG11B ASAP2 TLR10 ID3 CBLB GLA SNAP25 COX14 RALGAPB HCFC1 FOXM1 MKI67 MCM2 ZDHHC21 NREP DNMT1 HADH VCL BCL6 SP100 HLA-DQA1 CIITA BBIP1 FOS IER5 HLA-DRA UHRF1 PTPRK PRIM1 ETS2 ZMYM2 PBK IL10RA DENND5B PARVG RUBCN PAX3 DEPDC1 HVCN1 TNFRSF17 RAN BANK1 BLMH TRAF5 EZH2 IDH2 HLA-DQB1 KIF14 CENPA KIF23 ALOX5 SARAF RNASET2 TFDP2 KCNH2 NSD2 TCF19 TK1 MYB TIMELESS KLHL14 P2RX5 RRM2 HNRNPM DUSP5 ELOVL2 USP1 TXNIP NCAPG2 CLGN MTHFD2 FCRL1 LMNB1 SAT1 HJURP FERMT2 CCNF H2AX ARL4C MCL1 POLE2 PLK4 METTL14 PNOC DIPK2A CENPW EGFR PTPRO MX1 TMC8 ABLIM1 IRF8 NEIL3 KNL1 TUBA1A TUBB ADA GABBR1 FAIM TFDP1 CD52 CDKN2C GPR183 FANCG CFAP20 AKAP12 ITGB2 HLA-DRB1 CD1D AKAP10 STK39 TMEM154 LHFPL2 MSH2 NET1 CARD11 CDK2 TCF3 RFC4 CTSS FCRL2 CDK1 SMC2 PDHA2 CEP152 TSPAN13 TLR7 PTPRC BHLHE40 JUNB RAB30 MELK BIRC5 PPP2R3B ELOA SP140 SLC20A1 C4orf46 SGO2 NEK2 GFI1 CTPS1 UNG HPRT1 MPEG1 STK17B CD1C SWAP70 LILRB1 FOSB NCOA2 SLC2A3 ROR1 ISG20 HDGF HPS4 CENPF TACC3 DEK ADCY7 HMGN2 C12orf57 TRAF3IP3 FCGR2B SLC39A14 RRM1 CYB561A3 BTG2 LY86 SLA CD1A ASPM MYBL2 CD59 VCAM1 FKBP5 CHEK1 MAP3K8 MSH6 HMGB2 CHAF1A DMXL1 INSR CENPK ESCO2 PAK2 GPR160 JMJD7-PLA2G4B TOP2A SIK1 RAG2 REL JUN KLHL6 CDC6 MME MCM7 RFC3 PSIP1 PAICS BRCA1 VDR SOCS1 TAP2 GSTP1 HLA-DMB P2RY10 PSME3IP1 NASP CD37 HMGB1 LIPA SH3BP5 CD55 CYBB CCNB1 BARD1 CDC7 ARHGAP11A KIF11 MOAP1 CEBPB IL21R AURKB PRNP BLM CDK2AP1 DTL TMC6 CD69 CAMK4 EGR3 CD53 TTK MARCHF1 LIG1 CKS1B CCNE1 GPX3 RAG1 BIRC3 IRF4 EGR1 SKAP1 PARP9 TXNRD1 MS4A1 TP53I11 BUB1 SPI1 PCNA DPYSL2 CCNA2 FAM3C HLA-DPA1 SMAP2 ZNF141 POLQ DUSP2 UBE2C SP110
Column: srep15215-s2.xls-Each_process_of_B_lineage-pre-_immature_B_Gene_B2-Gene
Caption: Supplementary Dataset 1

Genes (630): SORL1 BUB3 FMNL3 LCK AIM2 CSF2RB BTG1 FEN1 CR1 DCXR ADA SLC35E1 IL11RA MAP3K4 SLFN11 CSNK1D RGS13 SHMT1 SDC3 RWDD2B TCF12 PRKCH IRF9 MAPK14 PCSK7 CD1C SET BTNL9 BCAR3 STX5 ZNF24 SARAF GYG2 KLHL5 ARHGEF6 ELK1 SOD1 DGKA IFNGR2 NAA50 SETD7 ANK1 INTS8 CLIP1 RPS18 RCOR1 ATP5F1B PPP1CC DOK1 FKBP4 TIMMDC1 CHEK2 PPP1R18 CD19 TBCC USPL1 FADD DNAJB9 SQLE PRKAB1 NOM1 MFHAS1 PCED1B MAPRE2 CD180 LMO2 SMC5 NFKB1 SIAH2 MTF2 SETDB2 CLEC2B HNRNPH1 RARA GRAP HP1BP3 PPP3R1 TNRC6B GPX3 SLC2A5 RPL21 VDR ZYX DDX5 SLC35A2 STAT5A PRKCQ OSBPL3 CD9 CD79A OXA1L BNIP2 LARP4 SLK MX1 CBX5 TKT RAC1 COX14 PTMA GLA PLEK RPL5 NCAPG2 CDK4 PDIA4 FAS CENPN MAP3K8 DIDO1 KPNA3 CD2BP2 TNFRSF17 TLR1 IL2RB BLM NIBAN3 ELN SEPTIN7 TFRC GTF3A LPIN1 BTK PDCD6IP STX16 PCBP2 TLR10 SIGLEC14 SLC46A3 H2AX GSTP1 MAPK1 FCRL5 CCNB2 CR2 SLC25A5 AICDA STK38L DCAF8 CEP120 SATB1 TMEM260 MCM2 IDH2 LRRC37A2 MMP14 KIF11 HLA-DMB CNOT9 HELLS TASOR2 ZNF107 CXCR4 SH3BP5 CD99 B2M GSN DTX4 AMFR SERPINA9 ZNF83 SAMSN1 AIFM1 RAB30 TRRAP TMSB4X NCOA1 MBD4 RAB8B SSH2 STRBP PIK3CG RALGDS BCL2L1 RPS3A YWHAE GOT1 CDH1 ITGB2 IL7R KLHL6 SOX4 GPCPD1 COX17 ANKRD28 IRF8 BIRC3 PLCB4 NEK6 SLC35B3 POLD2 CHD1L PFN1 IDS PLK1 WASF3 MEF2C CEACAM1 APEX1 TP53INP1 CD22 HBB CCDC146 DNTT MYBL1 MBNL1 RUFY3 REL TOX PWWP2A MCM4 LINS1 S1PR1 DUSP6 PATL1 PRIM1 TLE5 INPP5D CASP8 MAPK10 FGF12 PDE4B SCARB1 SNX5 HDAC1 DTNB CD27 TFDP1 DTYMK ETV4 FBXO41 CYP3A7 ARPC4 MACROD2 CD86 BMPR1A RAP1A PRKAR2A DHRS9 PSMB4 EGFR PRKCD PDCD10 CCNB1 ALDH18A1 TRAM1 TACC1 LIG4 LSM8 PTGER4 CENPW SH2B1 RAG1 AURKA DAPK3 BCL2A1 DNMT1 PLCXD1 KATNAL1 PSME3IP1 TAF15 ZNF197 EEF1A1 PPP2R5C SIK1 RPS12 HOPX GART PPP1R2 BBIP1 CXCL12 PUS7L RALGAPB PLCG2 POU4F1 NUFIP2 ATIC MYO1E CD47 IARS2 PTP4A2 C3orf62 BACH2 CSNK2A1 VNN2 PTPRK PRPF40A ASPM NUP210 EEIG1 MAP2K4 PFKFB3 BIRC2 RBL1 HLA-DPA1 MADD SPAG9 BCL11A UBE2D1 OPA1 CDK5R2 ARL4C HSP90AB1 CCL4 SEC22C LCP1 SMARCB1 GOLGA8A RGS14 TUFM IKBKE MAP2K6 FLT1 KIF2A RCSD1 SPINT2 CENPF CPNE1 ADAR GBP1 RIPOR2 PAG1 HSPA1A RAB35 ITGA2 PFN2 LEF1 STK17B DAPP1 HLA-DRB1 REEP5 CDC20 WEE1 TCL1B MSH6 GSTO1 STK39 FNBP1 CCDC14 RAD17 LNPK RPE CCNT1 TRAF2 VPS35 OAT MYD88 KDSR ILK BMP7 POLR1C LY86 ARHGEF18 USP34 MYC UBE2H RPL37 EIF2B1 DDB2 PCM1 TGFB2 GTF2E2 SUSD3 ANXA6 MCL1 RHOA MED23 USF2 DHFR SCRN1 CENPE MARCKS PIK3R1 TACC3 IQGAP2 CDC25B CYP2B6 ATOSA KLHL14 NR4A3 RNASET2 ST6GAL1 CYCS FCRL4 HMGA1 DUT FAR1 ZNF292 CD40 MOB3A ST14 CYRIA CDKN2D DARS2 RFC1 CCNL1 ST8SIA4 SLC9B2 GPX4 TPI1 CLINT1 ZFP36 H2AC6 PTPRC WRN PRKAR1B ADAM15 RGS1 ZFP36L2 GSTA4 RFC4 DPYD BIRC5 DENND2D NOP56 PHB2 HCLS1 TK1 SNRK PPP1R26 ZBTB38 PTK2 DCLRE1A STK17A SH3KBP1 BORCS8-MEF2B PARP9 POU2AF1 TMEM223 DDR2 PRKCB PELI1 NEIL3 MAP2K5 FLI1 AP1G1 JMJD1C ATP11A AMPD3 PTK2B SPTY2D1 PPP2CA SUB1 ULBP2 PEA15 GTF2H1 SRP72 UBE2V1 GNB5 GBA3 POLA2 CTNNB1 PRKAR2B TTN CSTF3 GSPT1 KIF23 SUN1 TRIM26 HMMR NSMAF TRA2A CYP3A4 RNPEP SFN PRKCA H1-2 ENO1 U2AF2 SEPTIN11 BTG2 CASP8AP2 ITPR3 ESCO2 CASP3 ADAM28 HK1 ABCA5 NCOR2 MCM5 MAP4K2 CCNE1 ID3 TSPAN13 MAP3K5 WSB1 LILRB1 BRD4 MLH1 DCP1A TMEM156 NCOA3 CYTIP PTPN18 IDUA MOAP1 RGS10 EI24 RAB3GAP2 RESF1 IRAG2 UROS JUNB AKAP8 TIAL1 HIRA KMT2A STARD4 GLS EZH2 TPR RPS6 CYP4F2 GCSAM ENTPD1 PITPNM1 MEN1 TUBG1 MDFIC DNAJC10 OTUB1 FAM120A CTLA4 ACO2 RICTOR SLC20A1 TMED8 TYROBP CLK3 BTF3 CDKN2C BARD1 KNL1 HIPK2 CD69 CD58 DAP3 TFCP2 VAV3 DLG1 SERF1A TRAF5 MAP4K1 LRPPRC FANCA PDS5A DENND5B RCN2 FANCC SCARA3 PDIA3 LRP8 ILF3 MRPL28 GLUL FANCG ARHGAP1 PTPN7 ELF4 DLD PIAS2 POLR2B MED14 VRK1 LSM14B WNT5A PCDH1 TUBB CYB5B SLC25A38 RPL13 EXOC5 ALPK1 PNRC1 ZNF141 COG5 TRIM13 SS18L2 TMEM154 MELK PDK3 NECAB3 VIM NR1H2 CCN1 PNRC2 TUT4 GPALPP1 CDC42 BCAS4 FGFR1OP2 ANAPC2 OGG1 GNAI3 A4GALT SNRNP48 MS4A7 HLA-DQB1 RB1 NT5E ATP5F1D GPBP1 BLK GCC2 FCF1 NR3C1 RAC2 TNF PDLIM1 BANK1 HDAC3 NOP2 ZCCHC7 TCERG1 INSM1 BRCA1 USP9X CRCP HDGF RPA1 SLC7A6 HSPD1 RRM2 IARS1 SP140 MYBL2 RAB2A UBAP2L ARHGAP11B WAS
Column: srep15215-s2.xls-Each_process_of_B_lineage-immature-_B_Gene_B3-Gene
Caption: Supplementary Dataset 1

Genes (17): GATA3 FOXN1 TCF3 LEF1 IKZF1 BCL11B TCF12 TCF7 ID3 RUNX1 SPI1 SATB1 ID2 PATZ1 STAT5A TFAP4 MYB
Column: srep15215-s2.xls-Each_process_of_T_lineage-DN-_DP_TF_T1-TF
Caption: Supplementary Dataset 1

Genes (14): TOX LEF1 ZBTB7B GATA3 TBX21 RUNX3 HIVEP2 FOXP3 FOXN1 REL MYB SATB1 IRF4 TCF7
Column: srep15215-s2.xls-Each_process_of_T_lineage-DP-_CD4_TF_T2-TF
Caption: Supplementary Dataset 1

Genes (11): RUNX3 TFAP4 MYB HIVEP2 TCF7 BCL11B NANOG LEF1 NFKB1 PATZ1 IRF1
Column: srep15215-s2.xls-Each_process_of_T_lineage-DP-_CD8_TF_T3-TF
Caption: Supplementary Dataset 1

Genes (279): CSDE1 UBQLN4 KLHL24 GUCY1A1 SMURF2 AKR1C3 TMEM97 SELL TRD BNIP3L PECAM1 PTPRK CD27 SRP72 HAUS2 TASP1 LPAR6 FTL PLAGL1 MYO1C LGALS1 SMPD3 IGFBP7 FDFT1 GSTP1 ADGRE2 PEBP1 CHI3L2 MPO CREG1 FBXW12 SEH1L PGF TNFSF4 PIEZO1 SLC39A8 SLAMF1 MEST ACADM LAT2 SCD CKLF FSCN1 CD7 MAN1C1 VPREB1 VAMP8 CLEC11A BCL6 MZT2B RGCC CD8B IMPA2 AZIN1 SIT1 EIF3A MRPL15 RRAS2 USP34 NR4A1 GPX1 MCM4 PLAC8 HSP90AB1 CCR9 CTBP2 ZMIZ1 ALMS1 RSL1D1 SSR1 CD4 GNAQ DERA ENO1 PDE4C SPTBN1 BAHCC1 PRNP PA2G4 CSTB TNFRSF1B SPG21 AEBP1 DENND5A PCSK5 SPOCK2 IL2RB NCF4 CD1C EIF2AK2 PSPH AHCY CCND2 CEP68 EPHX2 TOMM20 MED21 PAICS GTF2H3 COL6A3 IL21R ATP8B1 CD1D CD8A HPGDS IPO7 TAOK1 ERAP2 DPYD MME ELOVL4 LTA4H DBT DUSP1 NINL IRF8 SUMO3 PRR11 CAT XYLT1 DARS1 PTPRD LRRN3 LAP3 SWAP70 IPO5 GNPTAB LBH PRDX2 IGLL1 LYZ RAG1 FABP5 VOPP1 POLE3 PODNL1 ZC3H7B AQP3 CANX SLC25A16 CD1A ALDH2 SPN LAPTM4B ETS2 TKT SKAP1 NBN MSH6 ERG CD34 MAP7 LYN ETV5 CTSW GTF3A HSPD1 SLC35E1 SCN3A APOBEC3G SMS SHQ1 FANCL HLA-DPA1 IQGAP2 APP GIMAP6 INTS13 PMAIP1 ANXA1 FGFR1 TCEAL9 RCBTB2 RIOK3 YWHAE MDFIC CLNS1A PRDX4 SPINK2 CD74 ZNF160 HHEX ATP9A TIAM1 PRPS2 MYO5C GLUL DSPP KCTD12 RPL35A ELMO1 GTSE1 YBX3 PDLIM1 CD1E PLXDC1 RAP1GAP2 EVI2A RNF130 IL32 RUNX3 LSM7 MIF DIP2A VAV3 ZNF611 TFRC CHRNA3 SMARCC1 CDK4 B4GALT6 HINT1 CD6 SATB1 APEX1 RNF144A TCEAL4 MYB PLCL1 PROM1 TPM4 MYC SLA NLGN4X RBBP4 LST1 NCOR2 SIRPG CCR7 SH3BGRL DDIT4 CAPG PTPRC TSPAN13 ITK CD247 TARP ZNF721 LYST GUCY1B1 FXYD2 ANXA4 RBM38 JUP CCNG1 NAP1L1 SNRPD1 JCHAIN UNG SPARC ADGRG1 PIK3IP1 TSR1 IMPDH2 SERPINB1 MACROH2A1 CLEC2D BTG2 SSBP1 SH3BP5 HLA-DRA DNMT3B MSN COMT HSPA9 CD1B FOS SERPINB6 ALPK1 RTN4 NFE2 C1QBP RPS11 ID3 SAMSN1 PRSS2 SORL1 NPC2 SOCS2
Column: srep15215-s2.xls-Each_process_of_T_lineage-DN-_DP_Gene_T1-Gene
Caption: Supplementary Dataset 1

Genes (315): SH3YL1 SYNJ2 TM2D3 SP100 NRBF2 SS18 LY75 MSN CYTIP PPP2R5C GBP1 NCOA2 RRM2 KIF2C CCND2 CTSB TNFRSF25 ABAT HSPA13 TOP2A KIF15 IFITM1 BCL2 PKIA PKMYT1 CD46 EIF2AK2 CD28 CALM1 MZB1 KLF2 ASPM SORL1 RYBP GBP2 RAD54L RAG1 TNFSF10 LIPT1 LIPA MREG QPCT STAP1 BACH2 TTK DPYD ATMIN NDNF ZNF217 PRKAR1A NMT2 ASF1B NFATC1 GSPT2 SSR1 G3BP2 PTK2 COTL1 HLA-E CCNB2 RAG2 GIMAP5 IRF7 NELL2 S100A6 ATP6AP2 YES1 GPR18 HMGB2 NCAPG TNFSF11 ALAS1 PPP1R2 PLEKHA5 ESPL1 ADI1 CSGALNACT1 ACAP2 FOXO1 HPGD RNF144A TMEM131 ENTPD4 ID2 RPL22 FOXM1 CYTH1 SLC18A2 PCLAF ACTN1 PTTG1 CHRNA3 PRKD3 CTBS GIMAP4 MAN1C1 CYLD ABLIM1 SAMSN1 ASAH1 CCNA2 NUSAP1 AEBP1 YTHDF3 RAP2C SERPINE2 IFIH1 KLF10 BTN3A3 IL16 TMEM106B DR1 TMEM204 SYNJ1 AKAP11 CTSL OSBPL8 HJURP HTR2B KIF18B CD55 DLGAP5 CD1B CCR7 HSPA1A PRNP STK17A PTGER4 JUNB TYMS RNASET2 SLC39A6 IL6ST SMARCA2 ANKRD55 ADARB1 DNAJB14 PFKFB3 ERAP2 TGFBR2 CD1D ADGRE1 CAPZA2 OPN3 CREBL2 ID3 SLC2A3 HERC1 CDCA3 ZCCHC14 MED14 H2AC6 FOS ARL6IP5 CCDC91 SLC29A1 STK17B CD1C SMURF2 FLT3LG TOB1 TNFAIP8 SCML1 SCN3A BIRC5 FBXL5 TROAP IFI44L RPS6KA2 FCGRT DYNLT3 RETREG1 LTBP3 MCL1 SLCO4C1 TPX2 SCD5 STAT1 RIPOR2 PTCRA UBE2C RAP1A SELL OAS1 ZFAND1 DENND2D LYPLA1 CD8B PAPOLA DZIP3 LRRN3 DOCK10 BIRC3 RSAD2 LPAR6 ACTR6 MELK BAG3 SERPINB1 ADAM23 GCH1 RHOF ZCCHC10 S1PR1 IFITM2 DCPH1 REST BICRAL BUB1B TMX4 BNIP3L CD1A GPR65 TANK SERPINB9 RAB21 TRAT1 WIPF1 CDC20 FUT8 IFIT1 RAB33A CDK17 CD27 LDLRAP1 CAST CRTC3 PRMT2 ELK3 YME1L1 GNS CD1E MKI67 TMEM243 CHD7 ZFP36L1 DACH1 CD8A TSC22D2 CHMP2B RNF11 KRAS MAD1L1 NOTCH3 DDX60 HIF1A SLC1A4 LEPROTL1 RBMS1 PDCD4 FXYD5 NEIL3 CD44 EGR3 BTN3A2 DNTT CDK1 SH3TC1 FOXN3 SEC23A GTSE1 FANCI GPR171 CD96 TSPYL1 TLK1 PLEKHF2 AURKB IFI44 MALT1 PDE4D GIMAP6 SEC63 PON1 RBM8A MDFIC GZMA APP SMAD7 SP110 LY96 CRLF3 SUCLG2 REEP5 GPRASP1 HLA-F SIRPG EMP3 SPTBN1 NDFIP1 GPR183 ZFAND6 CDR2 ATF1 PRC1 ABCB1 JMJD1C TRD IL27RA SERINC1 MAP4K4 CLEC2D H2AX ISG15 PLCL2 RALGAPA1 WASHC4 PLAC8 WSB2 FYN GALNT10 AUTS2 SUN1 TRAF3 KIFC1
Column: srep15215-s2.xls-Each_process_of_T_lineage-DP-_CD4_Gene_T2-Gene
Caption: Supplementary Dataset 1

Genes (192): EGR3 RAD54L KIFC1 AMIGO2 TYMS PDE3B RAB27A PPP3CA KIF15 CALM1 CD4 TNFRSF25 GPR65 IFITM2 ZFAND6 WIPF1 ATMIN FAM3C CD9 RAB33A CCNA2 HLA-E CYLD SCML1 FOXM1 AUTS2 TOP2A HMGB2 HJURP CD1C ZCCHC14 CDK1 MAFF HLA-F CREBL2 NT5E BUB1B FYN NEIL3 IFIT1 CDH1 LRRN3 STAT1 RAG1 TPX2 MBP GZMA PLAC8 STK17A ZFP36L1 DENND2D ADCY7 ACTN1 SUCLG2 XCL1 ELK3 BIRC5 CCR7 CDK5R1 CBLB ATP8A1 ERAP2 TMEM204 GBP2 IFITM1 RAG2 IFI44 MZB1 AURKB CD1E IFI44L PRNP OSTM1 PRF1 CCL5 STK17B KIF20A KLF2 GPRASP1 LDLRAP1 NELL2 SORL1 RAP2C ASAH1 PRMT2 GZMK MELK ASPM GPR18 ABCB1 CD27 RDH14 KLRC3 KLRB1 CD1A CRTAM JUNB PCLAF ATM TMEM106B PIK3CD PLEKHF2 LY75 SMARCA2 CD1B RSAD2 CCND2 RRM2 CCNB2 PRC1 ASF1B SIRPG KIF2C ESPL1 IRF7 TPST2 NRBF2 TROAP LTBP3 ABLIM1 PDCD4 FKBP11 PRL SH3YL1 UBE2C DOCK10 MEST RAB29 TMEM131 CD55 CTSW MAN1C1 PLEKHA5 KIF18B CYTIP CDC20 DDX60 TOB1 SLC2A3 NOTCH3 SH3TC1 BTN3A1 KLRK1 SLC29A1 DLGAP5 SLC39A6 IL27RA CDCA8 GBP1 CLIC3 LITAF NCAPG PLCL2 SLC18A2 GIMAP6 TGFBR2 GIMAP4 PIP4K2A TXK PTCH1 PTGER4 H2AC6 KDM2A PECAM1 SMURF2 RIPOR2 MKI67 DYRK2 SERINC5 CLEC2D FLT3LG PTCRA AOAH PASK NUSAP1 GNA15 SELL TTK CHRNA3 CBFA2T3 GPR171 TMX4 G3BP2 RUNX3 CDCA3 ZWINT ROBO1 RAB2A FOXO1 DNTT BTN3A3 GTSE1
Column: srep15215-s2.xls-Each_process_of_T_lineage-DP-_CD8_Gene_T3-Gene
Caption: Supplementary Dataset 1

Paper: PMC4613730
